Paper: PMC8748728
Source: Rummagene, which extracts columns of genes from supplementary tables. Genes are given as human symbols even where the study used another organism, and not in the table's order.

Column: 41419_2021_4489_MOESM1_ESM.docx-3-Gene
Caption: opacification of the lens, an important part of the eye’s optical system [9] (Fig. S**1**)  Supplementary Information
Genes (6): BCL2 BAX TXNRD1 PRDX1 XIAP BCL2L1
